Paper: PMC10289466
Source: Rummagene, which extracts columns of genes from supplementary tables. Genes are given as human symbols even where the study used another organism, and not in the table's order.

Column: pone.0287132.s002.xlsx-Sheet1-S1_Table_279_cellular_senescence-related_genes
Caption: of LUAD. Meanwhile, we obtained 279 cellular senescence-related genes from the CellAge database (https://genomics.senescence.info/cells/) (**S1 Table**)  279 cellular senescence-related genes.(XLSX)  Click here for additional data file
Genes (276): AAK1, ABI3, ACLY, ADCK5, AGT, AKR1B1, AKT1, ALOX15B, AR, ARPC1B, ASF1A, ASPH, ATF7IP, ATM, AURKA, AXL, BAG3, BCL6, BHLHE40, BLK, BLVRA, BMI1, BRAF, BRCA1, BRD7, BTG3, CAV1, CAVIN1, CBX7, CBX8, CCN1, CCND1, CDK1, CDK18, CDK2AP1, CDK4, CDK6, CDKN1A, CDKN1B, CDKN1C, CDKN2A, CDKN2AIP, CDKN2B, CEBPB, CENPA, CHEK1, CIP2A, CKB, CPEB1, CSNK1A1, CSNK2A1, CTNNAL1, CXCL1, CXCL8, DDB2, DEK, DGCR8, DHCR24, DHX9, DLX2, DPY30, DUSP16, DUSP3, E2F1, EHF, ENDOG, EPHA3, ERRFI1, ETS1, ETS2, EWSR1, EZH2, FASTK, FBXO31, FOS, FOXM1, FOXO3, FXR1, G6PD, GAPDH, GATA4, GKN1, GLB1, GNG11, GRK6, HDAC1, HDAC4, HEPACAM, HIVEP1, HJURP, HK3, HMGB1, HRAS, HSPA5, HSPB2, ID1, ID4, IFNG, IGFBP1, IGFBP3, IGFBP5, IGFBP6, IL1A, ING1, ING2, IRF3, IRF5, IRF7, ITGB4, ITPK1, ITPKB, ITSN2, KCNJ12, KDM4A, KDM5B, KL, KSR2, LATS1, LEO1, LGALS3, LIMA1, LIMK1, MAD2L1, MAGEA2, MAGOH, MAGOHB, MAP2K1, MAP2K2, MAP2K3, MAP2K6, MAP2K7, MAP3K6, MAP3K7, MAP4K1, MAPK12, MAPK14, MAPKAPK5, MAST1, MATK, MCL1, MCRS1, MDH1, MECP2, MMP9, MOB3A, MORC3, MVK, MXD4, MYC, MYLK, NADK, NANOG, NDRG1, NEK1, NEK4, NEK6, NFE2L2, NINJ1, NOTCH3, NOX4, NR2E1, NTN4, NUAK1, OTX2, P3H1, PAK4, PATZ1, PBRM1, PCGF2, PDCD10, PDIK1L, PDPK1, PDZD2, PEBP1, PEX19, PIAS4, PIK3C2A, PIK3R5, PIM1, PKM, PLA2R1, PML, PMVK, PNPT1, POT1, POU5F1, PPM1B, PPM1D, PRKCD, PRKCH, PRMT6, PROX1, PRPF19, PSMB5, PSMD14, PTTG1, RAD21, RAF1, RB1, RBP2, RBX1, RNASEL, RPS6KA6, RSL1D1, RUNX1, RUVBL2, SELENOH, SENP1, SENP2, SENP7, SERPINE1, SFN, SGK1, SIK1, SIN3B, SIRT1, SIRT6, SIX1, SLC13A3, SLC16A7, SMARCA4, SMARCB1, SMG1, SMURF2, SNAI1, SOCS1, SOD1, SORBS2, SOX2, SOX5, SP1, SPIN1, SPOP, SRC, SREBF1, SRSF1, STAT5B, STK32C, STK40, SUPT5H, SYK, TACC3, TBX2, TERF2, TERT, TFAP4, TFDP1, TGFB1I1, TLR3, TMSB4X, TNFSF13, TNFSF15, TOP1, TP53, TP63, TPR, TRIM28, TRPM8, TXN, TXNIP, TYK2, UBTD1, USP1, VEGFA, VENTX, WNT16, WNT2, WRN, WT1, WWP1, XAF1, YAP1, YPEL3, ZFP36, ZMAT3, ZNF148

Column: pone.0287132.s003.xlsx-Sheet1-S2_Table_62_cellular_senescence-related_DEGs
Caption: obtained 62 cellular senescence-related DEGs, comprising 39 upregulated and 23 downregulated genes (Fig 2A, **S2 Table**)  62 cellular senescence-related DEGs.(XLSX)  Click here for additional data file
Genes (62): ADCK5, AGT, ASPH, AURKA, BRCA1, CAV1, CBX7, CBX8, CCN1, CDK1, CDKN2A, CDKN2B, CENPA, CHEK1, CPEB1, CTNNAL1, DLX2, E2F1, ETS1, EZH2, FOS, FOXM1, G6PD, GAPDH, GNG11, HJURP, HK3, ID4, IFNG, IGFBP3, IRF7, ITGB4, KDM5B, KL, LIMK1, MAD2L1, MAST1, MATK, MMP9, MYLK, NOX4, NR2E1, NTN4, P3H1, PDZD2, PIK3R5, PTTG1, RBP2, SGK1, SIX1, SLC13A3, SLC16A7, SOX2, SOX5, TACC3, TBX2, TERT, TFAP4, TNFSF13, TRPM8, WNT16, ZFP36
